Paper: PMC6684583
Gene lists read by software from the paper's tables and supplementary files (Rummagene). Names were converted to human gene symbols, whatever the organism studied; row order is not kept.

Column: 41467_2019_11437_MOESM7_ESM.xlsx-Supplementary_Data_3-Unnamed_9
Caption: annotated with neurodevelopmental disorders in ClinVar28 were identified specifically in affected individuals (Supplementary Data **3**)  Supplementary Data 3
Genes (13): CLEC7A, SERPINA10, DNAAF19, IDUA, ATP6V1B1, TLR3, CYP2D6, NFU1, COMT, LPL, ARMS2, SYNE2, FBXO7
